Paper: PMC10945810
Gene lists read by software from the paper's tables and supplementary files (Rummagene). Names were converted to human gene symbols, whatever the organism studied; row order is not kept.

Column: pnas.2312942121.sd01.xlsx-RNA-seq_Metadata-Perturbation_Name
Genes (97): ABCD4 ACIN1 ADAR AKR1C1 ALOX5 ASB15 BEGAIN BMI1 BPIFB2 BRD8 CCL23 CCM2 CCNK CDK10 CEBPB CHD7 CHERP CHKA COQ7 CTDSPL DCLK3 DGCR8 DPPA5 DUSP11 EIF3L EIF4A1 ERCC3 EXOSC10 FBXW4 FUS GLI1 GPRC5D HNRNPA2B1 HNRNPF HNRNPH1 HNRNPH2 HNRNPK HNRNPL HNRNPR IFNA17 IL15 IL17RE INTS12 ITCH JAK2 KCNA5 KCNQ4 KRIT1 LIMA1 LNX2 MAP3K6 MYCN NFYA NNT NRG1 NUSAP1 OVOL1 PCBP2 PDCD10 PLCB1 POLR2D PPP1CB PROK2 PSMD13 PTBP1 PTPN14 RBCK1 RBM17 RBM23 RBM39 RBMX RGS18 RNF6 RNPS1 SAP130 SKP1 SLC25A40 SLC7A3 SLC7A4 SPRR5 SRSF1 SRSF10 SRSF3 SRSF4 SRSF8 SRSF9 SSU72 SUZ12 SYNCRIP TAF15 TGM5 TMEM219 TOX4 TWNK U2SURP UBE2V2 ZAP70
